Paper: PMC4973579
Gene lists read by software from the paper's tables and supplementary files (Rummagene). Names were converted to human gene symbols, whatever the organism studied; row order is not kept.

Column: v1.xml-Table_1-Symbol
Genes (8): ARL4D, AURKA, MMP3, CCL7, TXNRD1, CCL13, GAPDH, TXN

Column: v1.xml-Table_3-1_Gene_symbol
Genes (330): APBA2, ETF1, PAPOLG, TOP1, FRZB, CCL28, WNT2, SLC6A1, TRH, BCL2, MPPED2, PTGS1, GTPBP2, PRAME, PBX1, CCL7, HSD17B10, MAST4, SERPINE1, LDB2, RP2, GNG2, PFKFB1, DYRK3, STC2, NR2F1, PARD3B, GTF2IRD1, PRKCB, ITPR2, FYN, MYLIP, REL, BMI1, USF2, TFAP4, AGXT, TNFAIP3, IGF2R, ZCCHC2, COL1A2, SRD5A1, ARID5B, IGFBP1, MMP3, GALNT2, KIF6, CALD1, TAP1, FBLN2, PIP4K2A, MCF2, DLL1, TNFRSF25, SAC3D1, SEC62, MT1A, STK17A, DERA, PPP2R3A, GCLM, NKIRAS2, MDH1, DUSP5, BHMT, NRG1, ART4, PPP2R2B, PTPRF, SSH2, ALDH9A1, UAP1, FANCC, NAGLU, MAL, FPGS, ELF2, MYCN, VGLL3, TSPAN8, SETDB1, GATM, RANGAP1, H2BC21, COL14A1, IGFBP3, UBE2I, H2AC6, SOX9, TRIM25, BIRC3, CXCL9, MT1X, PPP2R5A, NAP1L4, PLCL1, EIF2B5, HBEGF, MX1, FBXO3, SP3, PRKCG, MT2A, MX2, FYB1, MAPK7, PITX2, MYC, KCNAB2, EGFLAM, LETM1, ZCCHC4, SNX19, UBE2K, DSP, TCF7L2, THBS1, ZNF587, YWHAH, GSS, MT1E, RCAN3, CAD, ZFP36L1, MTMR3, PROCR, IL32, UROS, PAN3, UBE2V1, ABCB10, SHMT1, ABL1, CPB2, PLAU, LRPAP1, CYP2A6, NKX2-1, MBP, SLC15A2, AKAP12, CHL1, STAT1, CXCL12, CCL13, UGGT1, DPF3, CCND1, CDK18, ARHGEF6, IQGAP1, ABCC3, FMO5, TRIM22, GBP2, CR1L, GBE1, ADAMTSL4, JARID2, NFKBIA, ITGA10, PRDM2, ABCB1, DGKA, MUC1, POLR2A, TNC, DDB2, LIPC, ZNF662, IL1B, FOXC1, TTLL12, SNAI2, LOX, RYR2, NCF1, KRAS, PLPP3, VCAM1, C5, MTHFD2, UBE2D3, BBS9, PHLDA1, DAZAP2, CEACAM6, SERPINA6, PFKP, RRAS2, THAP6, S100A2, CD302, RAB3IP, SLC35D1, MMP7, SIK2, MTA1, PLAG1, PPP6R3, SOS1, STK38, TIA1, SERPINI1, IL6R, TRIB2, FXR1, ADH6, CCT2, GLDC, ARL4D, GRIA1, POSTN, IGFBP6, IGF2BP2, DNMT1, MEF2C, GABRP, CFLAR, ATP6V1B1, CCR6, TNFRSF12A, INPPL1, NELL1, USP47, CD34, ITGA2, SH3BGR, SORL1, PRKCZ, TBC1D7, CSF3, RIT1, STARD4, PLAT, CDH11, INTS7, RUNX1T1, AMPH, KAT6B, LIF, CUL4A, UNG, PEG10, TFPI2, TOGARAM1, CCAR1, MMACHC, A2M, MERTK, ANTXR1, DST, SOS2, CTNND2, MYH10, VCL, MRPL3, SERPINE2, PTPRC, PTGER4, JUN, PCGF3, ITGB8, CYP2C8, GPX1, H2BC5, MMP13, PAPPA, CTSE, SRSF11, TSC22D2, PTGS2, PRRC2C, ADARB1, AURKA, DNHD1, NCSTN, LUM, MAST1, STK3, KIF21B, TCF12, RAB25, KAT2B, NFE2, TJP2, KLRC2, ZEB1, KIT, HNRNPD, PIK3C2G, SELL, INTS6L, HSD3B1, RHOBTB3, EPHA1, NR4A2, SOD3, PLA2R1, MT1H, FYCO1, RNF10, LRRFIP2, ACVR2B, RBM38, MRPS5, MT1G, TRAF3, DYNC1LI2, PEPD, HLTF, NR4A3, H1-2, GEM, INA, EVPL, EFNB3, IGFBP2, CAT, TXNRD1, RAB36, PSME2, GYS2, MAP2K6, MT1M, TAL1, RTN4, ZFHX4, TDO2, PSD3
